Paper: PMC4641525 (part 2 of 2)
Source: Rummagene, which extracts columns of genes from supplementary tables. Genes are given as human symbols even where the study used another organism, and not in the table's order.

Column: NIHMS708320-supplement-Supplementary_Table_1.xlsx-SE_signatures-Unnamed_7
Caption: by each factor separately (Extended Data Fig. 1d-f). These SEs significantly overlapped (Fig. 1b,c, **Supplementary Table 1**)
Genes (205): ABCB10 ACTN4 ADGRL2 AFF1 AGA AHNAK ANXA4 APOLD1 ARHGAP4 ARHGDIB ARHGEF2 ARID2 ATP23 ATP8B4 ATXN10 AZIN1 BAHCC1 BARX1 BAZ2B BCL2 BCOR BEX1 BLM BMI1 BPNT2 BRD2 BTBD3 BUB3 CALM1 CALR CAP1 CD70 CD83 CDC37 CDK6 CDKN2C CELF2 CEP170 CERK CHD7 CHST11 CHST13 CIMAP1B CISH CITED2 CLEC11A CLIC1 CNOT6L CPEB2 CSK CTSG CXXC5 CYRIB CYTH4 DACH1 DAD1 DARS1 DDIT4 DENND2D DENND3 DGKZ DHRS9 DIAPH1 DLL1 DRC8 DUSP10 ELF1 ERLIN1 ERP29 ETS2 ETV6 F3 FAM78A FLT3 FYCO1 GAS7 GCNT1 GFI1 GNA15 GPR183 GRK2 GSE1 H2AC7 H4C11 H4C13 H4C2 H4C9 HAAO HLX HMX2 HNRNPF HNRNPU HOMER3 HOXA10 HSH2D ICOSLG IFNAR2 IGF2BP2 IGF2R IL17RA INPP5A INPP5D IRF2BP2 IRX3 ITGAL IZUMO4 JARID2 JMJD1C JUNB JUND KLF16 LAIR1 LAT2 LCP1 LDHD LMNB1 LMO2 LRRFIP1 LY86 LYST MACROD1 MAP3K1 MAT2B MBNL1 MBP MEF2C MEF2D MEIS1 MPO MRPL33 MS4A7 MYB NAA38 NCAM2 NCK2 NIPBL P2RY2 PGLS PHF10 PIK3AP1 PLCG2 PPCDC PPP1R27 PRTN3 PTGES3 PTMA PTPN7 PXK RAB27A RCC1 RCSD1 REEP3 RET RILPL2 RNASE2 RNASEH2B RNF24 RNFT2 RREB1 RUNX2 SATB1 SATB2 SCARB1 SELPLG SENP6 SIRPA SLA SLC25A11 SLC25A13 SLC25A19 SLC39A10 SMYD3 SOCS2 SPI1 SREBF1 SRGN SSBP4 STX10 TAOK3 TARBP1 TBC1D23 TBC1D2B TBC1D5 THSD7A TIFAB TMBIM4 TNF TNFAIP3 TNPO1 TNRC18 TRAPPC9 TTYH3 TXN2 UBASH3B UBC USP31 USP4 XBP1 ZBTB7A ZC3H12C ZEB2 ZFP36 ZMIZ1 ZNF516 ZNF521

Column: NIHMS708320-supplement-Supplementary_Table_1.xlsx-SE_signatures-Unnamed_8
Caption: by each factor separately (Extended Data Fig. 1d-f). These SEs significantly overlapped (Fig. 1b,c, **Supplementary Table 1**)
Genes (159): ADGRL2 AFF1 AGA ANXA4 ARHGAP4 ARHGEF2 ARID1A ARID1B ARID2 ARTN ATP8B4 ATXN10 AZIN1 AZU1 BAHCC1 BARX1 BCL11A BCL2 BCOR BEX1 BLM BMI1 BRD2 BTBD3 CACNA2D4 CBX4 CD70 CD83 CDK6 CDKN1B CDKN2C CELF2 CEP170 CERK CITED2 CLIC1 CNOT6L COMMD3 COMMD8 CPEB2 CRADD CSK CTDSP1 CYRIB DACH1 DAD1 DDIT4 DENND2D DENND3 DLL1 DRC8 DUSP10 DUSP6 EEF1A1 ELF1 ERLIN1 ETS2 ETV6 F3 FLT3 FOSB FRY GCNT1 GFI1 GNA15 GRK2 GSE1 H2AC14 H4C2 HAAO HLX HMX2 HNRNPF HNRNPL HNRNPU HOMER3 ICOSLG ID2 IGF2BP2 IGF2BP3 IRF2BP2 IRX3 ITGAL IZUMO4 JARID2 JUNB JUND KAZALD1 KLF16 LAIR1 LAT2 LCP1 LMNB1 LRG1 LRRFIP1 LY86 LYST MAP3K1 MAT2B MBNL1 MBP MCRIP1 MEF2C MEF2D MEIS1 METRNL MRPS18B MYB P2RY2 PARP8 PCDHGC5 PLEKHO1 PSMD6 PTMA RASA3 RCC1 RCSD1 REEP3 RET RNASEH2B RREB1 RUNX2 SATB1 SATB2 SCARB1 SELPLG SENP6 SIRPA SLC25A13 SLC39A10 SMYD3 SOCS2 SPI1 SPN SREBF1 SRGN SSBP4 STX10 TARBP1 TBC1D2B TBC1D5 TBCC TBL1XR1 TFAP2A TMPO TNRC18 TRNT1 TTYH3 UBASH3B UBC USP31 USP4 XBP1 ZBTB7A ZEB2 ZFP36 ZMIZ1 ZNF516 ZNF521

Column: NIHMS708320-supplement-Supplementary_Table_1.xlsx-SE_signatures-Unnamed_9
Caption: by each factor separately (Extended Data Fig. 1d-f). These SEs significantly overlapped (Fig. 1b,c, **Supplementary Table 1**)
Genes (108): ADGRL2 AGA ANXA4 ARHGEF2 ARTN ATP8B4 ATXN10 AZIN1 AZU1 BAHCC1 BCL11A BCL2 BCOR BEX1 BLM BMI1 BRD2 BTBD3 BUB3 CD83 CDK6 CDKN2C CEP170 CERK CITED2 CLIC1 CSK CTSG CYRIB DAD1 DENND2D DHRS9 DIAPH1 DLL1 DRC8 ERLIN1 ETS2 ETV6 F3 FLT3 GCNT1 GSE1 H1-5 H2BC5 H4C12 H4C2 HAAO HLX HMX2 HNRNPU HOMER3 ICOSLG ID2 IRF2BP2 IRF8 IRX3 JARID2 JUND KLF16 LAIR1 LMBRD1 LRRFIP1 LY86 LYST MAP3K1 MAT2B MBP MCRIP1 MEF2C MEF2D MEIS1 MPO MRPL33 MS4A7 MVB12B MYB NAA38 NFKBIL1 P2RY2 REEP3 RET RNASEH2B RREB1 SATB1 SATB2 SELPLG SENP6 SIRPA SLC25A13 SLC39A10 SMYD3 SOCS2 SRGN SSBP4 STX10 TAOK3 TARBP1 TBC1D23 TBC1D5 TRAPPC9 TRNT1 UBASH3B USP31 XBP1 ZEB2 ZFP36 ZNF516 ZNF521

Column: NIHMS708320-supplement-Supplementary_Table_1.xlsx-SE_signatures-Unnamed_10
Caption: by each factor separately (Extended Data Fig. 1d-f). These SEs significantly overlapped (Fig. 1b,c, **Supplementary Table 1**)
Genes (182): ACTB ACTG1 ADGRL2 ADIPOR2 AGA AMD1 ANKRD13D ANP32A ANXA4 ARHGAP4 ARHGEF2 ARID1B ARID2 ARTN ATP23 ATP8B4 AZIN1 BAHCC1 BARX1 BCL11A BCL2 BCOR BLM BMI1 BRD2 BTG2 CBX4 CD70 CD93 CDK6 CDKN1B CDKN2C CEP170 CFL1 CFLAR CHD7 CIB3 CITED2 CLIC1 COMMD3 CSK CTDSP1 CYRIB CYTH4 DACH1 DAD1 DDIT4 DENND2D DIAPH1 DLL1 DRC8 DTNBP1 DUSP10 DUSP6 E2F3 EEF1A1 EGR3 ELF2 ENSA ERI1 ERLIN1 ETV6 F3 FOSB FRAT1 FYCO1 GCNT1 GFI1 GNA15 GNG7 GRK2 GSE1 H1-2 H1-5 H2BC14 H2BC17 H2BC21 H2BC5 H4C12 H4C2 HCFC1 HLX HMX2 HNRNPA2B1 HNRNPF HNRNPL HNRNPU HOMER3 HOXA10 ICOSLG ID2 IGF2BP3 IRF2BP2 IRX3 JARID2 JUNB JUND KAZALD1 KMT2E LAIR1 LCP1 LRRFIP1 LY86 LYST MAT2B MBD6 MBNL1 MBP MEF2C MEF2D MEIS1 METRNL MICAL2 MRPS18B MUC1 NDRG1 NR4A2 ORAI1 PDCD4 PDE4A PER1 PFDN4 PIGG PLAU PLEKHO1 POLG PPARD PPCDC PTMA PTPN14 PTPN6 PTPN7 RAP2A RASA3 RCC1 RCSD1 REEP3 RET REXO1 RFX2 RNASEH2B RPL32 RREB1 RUNX2 SATB2 SELPLG SEMA7A SENP6 SLC16A3 SLC1A4 SLC25A13 SLC39A10 SOCS2 SPAG6 SPEN SPI1 SRGN SSBP4 ST3GAL1 STX10 SYNCRIP TARBP1 TBC1D22A TBC1D5 TBCC TBL1XR1 TFAP2A TNRC18 TPM4 TRIM8 TTYH3 TXN2 UBC UCK2 USP31 WDFY4 XBP1 ZBTB7A ZC3H4 ZEB2 ZFP36 ZMYND8

Column: NIHMS708320-supplement-Supplementary_Table_1.xlsx-SE_signatures-Unnamed_11
Caption: by each factor separately (Extended Data Fig. 1d-f). These SEs significantly overlapped (Fig. 1b,c, **Supplementary Table 1**)
Genes (107): ACTB ADIPOR2 AGPAT2 ANKRD28 ANP32A APOLD1 ARID1A ARTN ATP6V1G1 AZU1 BAHCC1 BCOR BLM BRD2 BTG2 CDK6 CERK CFL1 CFLAR CIMAP1B CLIC1 CTDSP1 CYRIB DAD1 DENND3 DNAAF5 DRC8 DUSP6 EGR1 EGR3 ETV6 FAM78A FLT3 FOSB FOXP2 FTL FUT4 GADD45B GFI1 GRK2 GSE1 HIC1 HLX HMX2 HNRNPL HNRNPUL1 HSH2D ID2 INPP5D IRF2BP2 ITGAL JARID2 JUNB JUND KLF16 KMT2E LAIR1 LMBRD1 LYST MACROH2A1 MBP MEF2D MRPS18B MS4A6A MYADM NET1 NR3C1 NRROS PARVB PITX1 PTMA PTPN6 QTGAL RARA RASSF1 RREB1 RUNX2 RUNX3 SPEN SPI1 SRGN SSBP4 ST3GAL1 STX10 TAGLN2 TARBP1 TARP TBC1D5 TBL1XR1 TGIF1 THAP1 TIFAB TK2 TMEM53 TRIB1 TRIM8 TRPM2 TTYH3 UACA UGCG USP4 XBP1 YWHAZ ZC3H4 ZEB2 ZFP36 ZNF217

Column: NIHMS708320-supplement-Supplementary_Table_1.xlsx-SE_signatures-Unnamed_12
Caption: by each factor separately (Extended Data Fig. 1d-f). These SEs significantly overlapped (Fig. 1b,c, **Supplementary Table 1**)
Genes (179): ABCC4 ABHD2 ACTN4 AFF1 AFG1L AOAH ARHGEF2 ARL5B ARL8B ASH2L B3GNT2 BACH1 BAX BCL2L1 BCL3 BMP2K CD58 CDKN2C CFLAR CHORDC1 CLIC1 CORO1C CRPPA CRYBB1 CSF2RB CYB561 DAD1 DECR1 DHRS3 DHRS9 DPH5 E2F6 EED EGFL7 EIF3E EMID1 EMP3 EPS8L3 ERG ETS2 ETV6 EXOSC8 FBXO7 FNTB FPR3 GATA2 GFI1B GRK2 GTF2A1 H3C3 H4C2 HDC HEMK2 HMGN1 HNRNPF HPS1 HSPA13 IFNAR1 IGF2BP1 IGF2BP3 IL1B IMPA1 INO80C ITGA4 JUNB LACTB LEPR LIN28B LMO2 LRP6 LSG1 LYL1 LYN MAN1A2 MCTP2 MLLT10 MRPS18A MRPS22 MS4A3 MTO1 MYCBP2 MYH9 MYLK4 NAA50 NCOA4 NDE1 NDUFB1 NFE2 NNMT NRROS NT5C3A NUBP1 OPA1 ORAI1 OXR1 PAQR3 PATL1 PFDN4 PGS1 PICALM PIGV PIM1 PLA2G6 PLCB2 PLEK PPAN PPAN-P2RY11 PPP1R9B PTPN7 PTPRC PTTG1IP QTMAN RAB8A RAP1B RASGRP3 RELT RGS18 ROBO2 RPL4 RPN1 RPS6KA4 RREB1 RUNX1 SAMSN1 SELENOK SH3BGRL3 SIGLEC8 SLC35B1 SLC40A1 SNRPA1 SNX20 SPN SPRED1 SRSF11 SSB ST3GAL2 ST8SIA6 STAT5A STK24 STT3B STX10 STXBP5 TAB2 TAL1 TAOK1 TARS1 TATDN1 TFRC THADA TJP2 TNFSF13B TPM4 TRIM44 TRIM69 TRIM8 TSC22D1 U2AF1 UBAC1 UBASH3A USP15 USP39 VAPA VASP VMA21 VPS26C WARS1 WDFY4 WIPF1 XBP1 YES1 YOD1 ZC3H4 ZC3H7A ZEB2 ZFP36L1 ZMYND8 ZNF100 ZNF280D ZNRF1

Column: NIHMS708320-supplement-Supplementary_Table_1.xlsx-SE_signatures-Unnamed_13
Caption: by each factor separately (Extended Data Fig. 1d-f). These SEs significantly overlapped (Fig. 1b,c, **Supplementary Table 1**)
Genes (54): ABCB8 ACTR3B ADGRB3 ANP32A ARID1A BHLHE40 BRD2 CAPRIN1 CBFA2T3 CBX3 CC2D1A CDKN2C DHRS3 ECHDC3 EPB41 FTL GMPR GPATCH4 GPR137 GSE1 H1-2 H3-3B IGF2BP1 IRF2BP2 KCNH2 KIF2C LAPTM5 MACC1 MAP3K8 MRPS18B NR4A2 PDIK1L PER1 PIK3CG PKM PPM1F PSAP PTMA RCC1 RCSD1 SDF2L1 SDHB SPEN ST3GAL2 STAT5A STX10 TBL1XR1 TNRC18 UQCRFS1 WSB1 XPC YDJC ZC3H4 ZFP36

Column: NIHMS708320-supplement-Supplementary_Table_1.xlsx-SE_signatures-Unnamed_14
Caption: by each factor separately (Extended Data Fig. 1d-f). These SEs significantly overlapped (Fig. 1b,c, **Supplementary Table 1**)
Genes (116): ABCC2 ACSL5 ACTG1 AHNAK ANGPT2 ARHGAP29 ARHGDIA AZIN1 BAHCC1 BCL2L1 BCL9L BCOR BRD2 BTC CAV1 CCDC57 CCND1 CDCA4 CLDN4 CTDSP1 CYB5B CYP24A1 CYTH2 DCBLD2 DDIT4 DDR1 DUSP5 ELF3 EREG ERRFI1 EZR FAT1 GAPDH GPRC5A HMGA1 HMGA2 HS3ST1 ID1 ID3 IER5L IRAG1 IRS1 ITGA3 ITPRID2 JUNB KCNN4 KITLG KRR1 KRT19 KRT80 LAMA5 LIF LRRC24 LTBP4 MALL MC1R MET MIDN MKNK2 MNT MRPS22 MSRB3 MTAP MTHFD1L MYC MYEOV MYOF NAB2 NACC2 NTSR1 ODAD2 ONECUT3 PALLD PAM16 PCDH7 PDE4B PDP1 PHLDA1 PLEC PLXNB2 PRR7 PTMA RAC2 RCC1 RHOF RPS15 SAMD13 SCD SCNN1A SLC16A3 SLC38A2 SLC4A3 SOCS3 SOCS6 SPRY4 SREBF1 SSBP4 STK39 STX10 SUPT4H1 TCF7L2 TGIF1 THOC6 TNFRSF6B TNRC18 TRAF7 TRIB1 TRIOBP TRNP1 UBC WASHC5 ZBTB7B ZDHHC6 ZFP36 ZFP36L1 ZNF503

Column: NIHMS708320-supplement-Supplementary_Table_3.xlsx-DE_signatures-CA_3hrs_UP; NIHMS708320-supplement-Supplementary_Table_3.xlsx-MOLM14_3hrs_CA-Unnamed_1
Caption: with SEs by gene set enrichment analysis (GSEA)19 (Fig. 3a,b, Extended Data Fig. 6a, **Supplementary Table 3**)
Genes (284): AAK1 ABCA1 ACP3 ACSL1 ADCY9 ADGRE2 ADGRL2 ADM ADORA2B ADRB1 ADRB2 AK2 AK5 ALDH1A3 ALDH3A2 AMPD3 ANKRD28 ANOS1 ARL17A ARRB1 ARRDC4 ATP10A ATXN1 BASP1 BCL11A BCL2 BCL2A1 BCL2L11 BHLHE40 BLM BMP2 BTG1 CASZ1 CCN2 CCNA1 CCR1 CCR2 CD1D CD44 CDC42EP3 CDKN1B CEBPA CEBPD CHST11 CHST2 CISH CLEC2D CLEC4M CRISPLD1 CRTC3 CSRP3 CXCL10 CXCL11 CXCR4 CYP26B1 CYP51A1 CYTIP DDIT4 DENND10 DENND3 DHRS3 DHRS9 DIP2B DLL1 DLX2 DLX5 DRAM1 DTX4 DUSP6 DYNC1I1 E2F8 EBF3 EMB ENC1 ERLIN1 ESPL1 ETS1 ETS2 ETV5 ETV6 FAM107B FAM117A FAM20C FDPS FGL2 FILIP1L FLVCR2 FNDC3B FOSL2 FOXN3 FRMD4A FUT4 GAB2 GABRA4 GALNT5 GAS7 GCNT1 GFI1 GK GPR18 GPR183 GPRC5C HES1 HIP1 HLX HMGA2 HMGCR HMGCS1 HMX2 HOXA10 HOXA11 HOXA5 HOXA7 HOXA9 ICOSLG IFNAR2 IFNGR1 IFT122 IKZF1 IL17RA IL1RAP ILKAP INSIG1 IPCEF1 IRAG2 IRF1 IRF2BP2 IRF8 IRS2 IRX5 ITGA6 JAG1 JARID2 JCAD JMJD1C KANK1 KCNN2 KCNN4 KDM7A KLHL29 LAIR1 LCP2 LDLR LIMA1 LMO2 LMO4 LPAR1 LPIN1 LTB MAP3K1 MAP3K5 MARCKS MBP MEF2C METRNL MGLL MICAL2 MID1IP1 MKI67 MPEG1 MS4A14 MS4A4A MS4A7 MSMO1 MVB12B MYB MYBPH MYC MYO10 MYO1G NCK2 NFATC1 NFE2 NOG NOTCH2 NR3C1 NRP1 NRROS OLIG2 ONECUT2 OTULINL P2RY2 PAG1 PALM2AKAP2 PAN3 PANK1 PBX3 PCDH7 PCIF1 PECAM1 PIM2 PLAC8 PLD6 PLEK PPARD PTGER4 PTPN3 PTPRE PTPRN2 PXK RAB27A RAB33A RASA3 RBM47 RBPJ RFX2 RGS16 RIMKLB RNF24 RPAP2 RPUSD3 RREB1 RTL3 RUNX2 RXRA S1PR3 SAMSN1 SDC2 SELPLG SEMA6A SENP6 SEPSECS SH3BP5 SHISA2 SLA SLC15A4 SLC1A3 SLC22A23 SLC38A12 SLC39A10 SLC7A11 SLCO4A1 SMAD3 SMIM3 SNRPE SNX18 SOCS1 SORL1 SQLE ST3GAL4 ST8SIA4 STC2 STK17B STMN4 SUCNR1 SYNPO2 TAOK3 TBC1D2B TBC1D8 TBL1X TENT5A TEX2 TGFBR1 TGM5 THBS1 THSD7A TIFAB TIMM8A TLE3 TLR2 TMEM116 TMEM121B TMEM65 TNF TNFAIP3 TNFRSF19 TOX2 TP53INP2 TPM4 TRIM13 TRIM9 TSC22D3 TYRP1 UBASH3B UNC5B USP31 USP32 VLDLR WNT7B XAF1 XBP1 ZBTB33 ZFR ZNF217

Column: NIHMS708320-supplement-Supplementary_Table_3.xlsx-DE_signatures-CA_3hrs_DOWN; NIHMS708320-supplement-Supplementary_Table_3.xlsx-MOLM14_3hrs_CA-Unnamed_7
Caption: with SEs by gene set enrichment analysis (GSEA)19 (Fig. 3a,b, Extended Data Fig. 6a, **Supplementary Table 3**)
Genes (58): ARHGAP42 ARHGAP5 ARID1B ARPC1A ATF5 ATP1B1 CC2D1A CCNE2 CD24 COG3 CXCR2 CYP1B1 DISP1 DNAAF11 DNAI3 EGR1 ERC1 ERRFI1 ETS1 FGFR3 FMNL3 GEN1 H1-10 HEXIM1 IFIT2 IFT70A ING5 INTS6 KAT2B MAP3K8 MEPCE MSRB2 MSS51 MYBL1 NHEJ1 NRF1 PAPOLG PIP4P2 PPP1R10 PPP1R12B PRPF40A PTEN PTGS2 RBBP6 RRM2 SERTAD1 SMAD4 SRSF1 TBC1D22B TOGARAM1 TPD52 TSC22D1 TXNIP UBA6 UBR2 UBTF WWOX ZNF467

Column: NIHMS708320-supplement-Supplementary_Table_3.xlsx-DE_signatures-CA_24hrs_UP; NIHMS708320-supplement-Supplementary_Table_3.xlsx-MOLM14_24hrs_CA-Unnamed_1
Caption: with SEs by gene set enrichment analysis (GSEA)19 (Fig. 3a,b, Extended Data Fig. 6a, **Supplementary Table 3**)
Genes (203): ABHD6 ACP3 ACSL1 ADA ADAMTS17 AJUBA ALDH1A3 ALOX12 AMACR AMIGO2 ANG ARHGAP42 ARHGAP44 ARL4C ARRDC3 B4GALT4 BCL2A1 BCL2L11 BHLHE40 BLNK BTN3A3 CASZ1 CAV1 CCN2 CCR1 CCR2 CD38 CDKN1B CHRNA6 CIMAP1B CKLF CNKSR3 CRIM1 CSRP2 CTH CXCL10 CXCL11 CXCL9 CYP2C8 DEFB1 DHRS3 DHRS9 DOCK9 DRC10 DTX4 DUSP5 DUSP6 EFNB2 EGR3 EMB EPAS1 EPB41L4B EPHB2 EPHX4 ERAP2 ETS2 FAM107B FAM117A FAM20C FAM53A FANK1 FBXO6 FCHSD2 FGR FHL1 FKBP7 FMNL2 FRMD4A GAS1 GATM GBP1 GBP2 GBP5 GCH1 GDF15 GEM GK GK3 GNG4 GPR183 H2AC17 HAS3 HEG1 HES1 HIP1 HLX HMX2 HOOK3 HSPA1A HSPA1B ID1 IER3 IL31RA IL3RA IRF1 IRF8 ISM1 ITGA6 JAG1 JCAD KDELR3 KLF2 KLF4 KLHL24 LIN54 LPAR6 LRP4 LRRK1 LTB MAFF MAP3K1 MARCKS MED9 METTL17 MGLL MICAL2 MPEG1 MRPS6 MS4A4A MS4A6A MT1E MT1F MT1G MT1H MT1M MT1X MT2A MTO1 MVB12B MYADM MYCL MYLK MYO1G MYOF NCF1 NFATC1 NPL NTRK1 OPTN PDE4B PDE4DIP PDGFA PHC3 PHLDA1 PLAC8 PLXNC1 PRDM1 PTPN3 RAB8A RASD1 RBKS RGS16 RHBDL3 RHOBTB1 RIPOR2 RNASE4 RUNX3 S100A8 S100A9 SH2D2A SIK1 SLC15A4 SLC16A6 SLC20A1 SLC22A23 SLC22A5 SLC2A5 SLC39A10 SLC47A1 SLC5A3 SLPI SMPD3 SNAP25 SOCS1 SOX4 STS SUCNR1 SYNPO2L TAP1 TARBP1 TARP TASP1 TBX3 TET1 TMEM116 TMEM131L TMEM255A TNF TNFAIP3 TNFRSF19 TP53I3 TPM4 TRAF5 TTC28 TUBB2A TYMP TYRP1 UBASH3B UGDH XYLT1 ZBTB8A ZEB1 ZNF789

Column: NIHMS708320-supplement-Supplementary_Table_3.xlsx-DE_signatures-CA_24hrs_DOWN; NIHMS708320-supplement-Supplementary_Table_3.xlsx-MOLM14_24hrs_CA-Unnamed_7
Caption: with SEs by gene set enrichment analysis (GSEA)19 (Fig. 3a,b, Extended Data Fig. 6a, **Supplementary Table 3**)
Genes (87): ADAMTS5 ALOX5AP ANKRD55 ANXA1 AQP3 ARHGAP15 ASAP1 ATXN1 AZU1 BASP1 BNIP3L BST1 C3 CA13 CASP1 CCL23 CCL5 CD36 CHPT1 CITED2 CSF2RB CSF3R CX3CR1 DDX60L DGKG DKK2 DNM1 EGR1 ERLIN2 FRY FXYD5 FYB1 GABRA4 GNG11 GPR85 HCST HSD11B1 ID2 IL18 IL18R1 IL1RN INPP4B IPCEF1 ITPRID2 LGALS1 LILRA2 MGAT4A MNDA MSRB3 NCALD NOD2 PCNX1 PGAP1 PIP4P2 PRAM1 PRICKLE1 PRKAR2B PROCR PRSS12 PRTN3 PTPRC PTPRO QPCT RGS18 RIN2 RNASE3 RPL27A RXFP1 S100A4 S100A6 SEMG1 SLC7A11 SLCO4C1 ST3GAL6 STAR SYT11 TAF9B TENT5A TFEC TM6SF1 TMC8 TMEM170B TNFSF13B TRERF1 TYROBP YPEL2 ZNF467
